Paper: PMC10873513
Source: Rummagene, which extracts columns of genes from supplementary tables. Genes are given as human symbols even where the study used another organism, and not in the table's order.

Column: 41467_2024_45760_MOESM1_ESM.pdf-0-ELL
Genes (6): GTF2F1 POLR2M RPAP2 RPRD1B SETD2 ZMYND11

Column: 41467_2024_45760_MOESM1_ESM.pdf-0-NCBP1
Genes (6): DCP1A DCP2 DROSHA EDC3 EDC4 RBM7

Column: 41467_2024_45760_MOESM1_ESM.pdf-0-XRN1
Genes (6): EXOSC1 EXOSC2 EXOSC3 EXOSC4 EXOSC5 XRN2

Column: 41467_2024_45760_MOESM1_ESM.pdf-1-LEO1
Genes (11): ACTB AQR ATR CPSF2 CTR9 EFTUD2 EXOSC5 PCF11 SFPQ SUPT6H XAB2
